Paper: PMC11432293
Gene lists read by software from the paper's tables and supplementary files (Rummagene). Names were converted to human gene symbols, whatever the organism studied; row order is not kept.

Column: ijms-25-09994.nxml-Table_3-Gene_Name
Genes (19): FAM110A, ABCA1, AGRN, LRG1, MFN1, MAN2B1, TM9SF3, TRIR, LORICRIN, ODAD4, LIPH, FOLH1, ACTN2, SEMA3E, MARK2, NOL12, TFF1, EFL1, SLC25A1

Column: ijms-25-09994.nxml-Table_4-Gene_Name
Genes (20): DDAH1, KIAA1217, RP2, MYH11, ERAP2, INCENP, CKB, GSDMB, FAM3C, PRH2, PTK7, CNP, IRF3, ACTN2, CPN2, AGT, ARRB2, AKR1E2, ATP1A3, HGD

Column: ijms-25-09994.nxml-Table_5-Gene_Name
Genes (20): COL1A2, SURF4, AKR1E2, HPR, UPF1, CALML5, FAM110A, CARS1, RPL23A, RPLP0, MYD88, C4B_2, MCM6, PPME1, EHD4, COL18A1, GSDMA, LCMT1, CRK, CASP6
